Gene lists read by software from the paper's tables and supplementary files (Rummagene). Names were converted to human gene symbols, whatever the organism studied; row order is not kept.

Genes (25): HOXB5 NPR3 PRKAR2B SLC1A2 SCEL SLC4A4 ANGPTL1 LMO7 SCG3 PCDH7 SLC7A2 ESRRG PDCD4 KCNN4 SDR16C5 MTMR11 ABHD17C GABRP SGIP1 PAIP2B PGM2L1 FLRT2 PDK4 FABP4 INPP4B
Column: fonc-11-641289.nxml--miRNA
Caption: the 5137 target genes and the DEGs, and 118 common genes were identified ( **Table 3**)  Regulatory relationships between the prognostic miRNAs and common genesPDCD4C2CD4BANLNBACE1LRRN1LONRF2CD109MPP6KCNJ16CCDC141ITGB6PRKAR2BTNS4DPP10IGF2BP3COL5A2TMEM97DCDC2THBS2SLC30A8F8ASAP2DKK1ETV1TFPI2SGIP1ST6GALNAC1

Genes (30): TMEM45B VCAN FOXQ1 FNDC1 SLC4A4 EPB41L4B MATN3 FLRT2 NRCAM KCNJ16 MBOAT2 REG3G BMAL2 OLR1 BTG2 LONRF2 PTPRR PKHD1 FGD6 FREM1 IAPP NIBAN1 SLC6A6 PLAC8 AHNAK2 IGFBP5 PDK4 AGR2 DGKH NQO1
Column: fonc-11-641289.nxml--Common_gene

Genes (25): EDNRA ADAM9 SV2B MMP9 EFNA5 EPB41L4B SLC16A10 DCDC2 GPRC5A MLPH TRHDE ATRNL1 TMC7 BAIAP2L1 MTMR11 NR4A3 PTPRR ACADL ELAPOR1 FOXQ1 SCGN ASPM MBOAT2 PGM2L1 IFI44L
Column: fonc-11-641289.nxml--Unnamed_2

Genes (25): MET EPHA4 TGFBI GLS2 LIFR ESM1 RTKN2 LMO7 ESRRG NIBAN1 ADAM28 PROX1 MCOLN3 EPB41L4B NRP2 NPR3 ADHFE1 PCDH7 FBXO32 PAK3 DGKH NR4A3 UNC79 NR5A2 ITGB6
Column: fonc-11-641289.nxml--Unnamed_3

Genes (24): CCDC141 ASAP2 DPP10 KCNJ16 ANLN CD109 IGF2BP3 SGIP1 LRRN1 LONRF2 SLC30A8 PDCD4 TFPI2 BACE1 C2CD4B PRKAR2B ITGB6 TNS4 DCDC2 TMEM97 DKK1 ETV1 F8 ADCY1
Column: fonc-11-641289.nxml--Unnamed_4

Genes (8): AHNAK2 BTG2 TMC7 ANLN PDK4 NPR3 ADAM9 ELAPOR1
Column: DataSheet_1.doc-2-Common_gene
Caption: confirming our calculation (i.e., that hsa-mir-424 was indeed downregulated in PDAC cells; supplementary file, **Figure S1**)  Click here for additional data file

Genes (7): NRP2 GLS2 SLC4A4 PTPRR ABHD17C KIF23 COL5A2
Column: DataSheet_1.doc-2-Common_gene_1
Caption: confirming our calculation (i.e., that hsa-mir-424 was indeed downregulated in PDAC cells; supplementary file, **Figure S1**)  Click here for additional data file

Genes (7): AGR2 KCNN4 BACE1 EPB41L4B ASPM COL12A1 ESRRG
Column: DataSheet_1.doc-2-Common_gene_2
Caption: confirming our calculation (i.e., that hsa-mir-424 was indeed downregulated in PDAC cells; supplementary file, **Figure S1**)  Click here for additional data file

Genes (6): MCOLN3 MTMR11 SLC7A2 PGM2L1 FLRT2 PDCD4
Column: DataSheet_1.doc-2-Common_gene_3
Caption: confirming our calculation (i.e., that hsa-mir-424 was indeed downregulated in PDAC cells; supplementary file, **Figure S1**)  Click here for additional data file

Paper: PMC8174116
